Source: Rummagene, which extracts columns of genes from supplementary tables. Genes are given as human symbols even where the study used another organism, and not in the table's order.

Genes (8): APC BUB1 KRAS PIK3CA PTEN SMAD4 TGFBR2 TP53
Column: 10120_2024_1543_MOESM1_ESM.docx-5-

Paper: PMC11513720
